Paper: PMC10243858
Source: Rummagene, which extracts columns of genes from supplementary tables. Genes are given as human symbols even where the study used another organism, and not in the table's order.

Column: vdac108.pdf-5-Unnamed_1
Genes (20): CDKN2C EPB41 SMO TRAF7 ALPL GADD45A SMAD2 PTEN SUFU RAD54L TP73 ARID1A SMARCE1 KRAS DMBT1 TP53 AKT1 RPS6KB1 NDRG2 HRAS

Column: vdac108.pdf-6-Unnamed_0
Genes (6): AP1B1 LARGE1 NF2 SMARCB1 DCC SMAD4
